Gene lists read by software from the paper's tables and supplementary files (Rummagene). Names were converted to human gene symbols, whatever the organism studied; row order is not kept.

Genes (6): CAT, GAPDH, HMOX1, MSRB3, SOD1, SOD2
Column: 41598_2024_Article_81664.nxml-Table_2-Gene

Paper: PMC11618313
